Paper: PMC11624766
Gene lists read by software from the paper's tables and supplementary files (Rummagene). Names were converted to human gene symbols, whatever the organism studied; row order is not kept.

Column: jitc-12-11-s002.xlsx-S3-Unnamed_1
Genes (6): APC, ATM, EGFR, ERBB2, PIK3CA, RB1

Column: jitc-12-11-s002.xlsx-S3-Unnamed_2
Genes (6): BRCA1, CDKN2A, CTNNB1, PDGFRA, PTEN, TP53

Column: jitc-12-11-s002.xlsx-S3-Unnamed_3
Genes (5): BRCA2, FGFR1, JAK2, STK11, TSC1

Column: jitc-12-11-s002.xlsx-S7-Supplemental_Table_S7_Ineteraction_effect_between_treatment_effect_and_each_mutational_event_in_the_first-line_training_set
Genes (32): AKT1, APC, ARID1A, ATM, BRAF, BRCA1, BRCA2, CDKN2A, CTNNB1, EGFR, ERBB2, FBXW7, FGFR1, FGFR2, FGFR3, JAK2, KRAS, MTOR, NF1, NFE2L2, NOTCH1, NOTCH2, NRAS, PDGFRA, PIK3CA, PTEN, RB1, SMAD4, SMO, STK11, TP53, TSC1

Column: jitc-12-11-s002.xlsx-S12-Unnamed_1
Genes (61): ADORA2A, BTLA, BTN2A1, BTN2A2, BTN3A1, BTNL9, CD160, CD209, CD226, CD27, CD274, CD276, CD28, CD40, CD40LG, CD47, CD70, CD80, CD86, CD96, CEACAM1, CTLA4, HAVCR2, HLA-A, HLA-B, HLA-C, HLA-DMA, HLA-DMB, HLA-DOA, HLA-DOB, HLA-DPA1, HLA-DPB1, HLA-DQA1, HLA-DQB1, HLA-DRA, HLA-DRB1, HLA-DRB5, HLA-E, HLA-F, HLA-G, ICOS, ICOSLG, IDO1, KIR2DL4, KIR3DL2, LAG3, LGALS9, PDCD1, PDCD1LG2, PVR, SIRPA, TDO2, TIGIT, TNFRSF14, TNFRSF18, TNFRSF4, TNFRSF9, TNFSF14, TNFSF4, TNFSF9, VTCN1
